Paper: PMC12721125 (part 35 of 164)
Source: Rummagene, which extracts columns of genes from supplementary tables. Genes are given as human symbols even where the study used another organism, and not in the table's order.

Column: peerj-13-20467-s006.xlsx-c5_go_v2023_2_Hs_symbols-Unnamed_88
Genes (1639): HMX2, CHSY3, FIG4, HDGFL3, CCDC88A, KCNB2, SPTA1, FTO, FGF23, GPNMB, FOXP3, ZFAND1, SUMO3, HTR3A, KNG1, PRSS55, CPNE9, CITED2, XPC, KCNN2, SEPSECS, KRTAP6-3, TAFAZZIN, DCTN2, KCNJ8, CNOT11, CCNB2, BMP2, ATF6B, CTCF, TRIM5, ATP6V0D2, HAPLN3, NPAS4, EDNRB, METTL21A, PSEN1, CD47, RTN3, CES1, ATP4A, RGCC, MRPL20, TSNARE1, GLI3, TLL1, HRH4, OGT, SDCBP, MED10, TNIP3, COL8A1, HOXA9, SLC7A5, GRIN2B, DEPDC1, DAB2IP, TP63, DNAJB6, TCP1, FGF14, RNASE3, SERPINA12, ETF1, CDKN2D, NOMO1, ALDOB, PRDM7, KMT5C, CD36, MBTPS2, KIF18B, MRPS14, CYP1A2, ATP5F1D, USP17L4, TBX21, ODAD1, PHB2, BRD4, ERBIN, POLR2G, BBLN, SERPINE2, RNF217, GSPT2, HEY1, SLC9A1, FBXO45, WNT7A, PITPNM3, SLC17A6, HAND2, MYCBP2, TLR8, OR11H1, BCAN, CAPN6, CTLA4, SLC9B2, PNN, IL1B, CD5L, SMARCE1, MICB, FER, BID, PAX2, RCC1L, COL18A1, SASS6, TAF9B, PRICKLE4, CA13, POLR1B, JPH4, ALDH1L1, PON3, SH3YL1, CD207, CLDN17, STXBP1, CERS1, FABP1, C3AR1, ZNF830, MR1, TAS2R13, HCK, SCARB1, ERBB2, SPEF1, ASCL2, CBLN4, QKI, ETFA, PLAAT2, RAB5A, PPARGC1A, SMARCD3, SLC22A6, ATP6V0D1, RAB23, GAB2, NOD2, XPO1, SFRP4, NBN, GSTP1, RNF186, IDH3G, UHMK1, TDRD5, BMP7, CLPP, CSK, PLN, CFLAR, TFRC, ERCC2, SORBS1, DHFR, CLASP1, INPP5E, RARA, CCR7, CUL1, PARK7, VDR, VPS35, CHUK, TRPM2, EIF4G1, CAMK2G, PTPN12, CALB1, CIBAR1, DDX3X, HELB, KCNJ15, CHMP4A, TNPO3, SPAAR, MT-ND3, FOXC1, DAG1, KCNQ1, MYH9, MYO1B, H1-6, NTRK3, PANX1, PARP2, ARPIN, STK39, ERCC1, TYK2, APELA, GALR2, PLCB1, DSC2, TNC, UPB1, C1QL2, IQGAP1, GPR52, MCTS2, P2RX3, TAOK1, SLC28A3, IL6R, TRAF2, SEPTIN12, FMR1, IL2RB, CALM3, CHSY1, TMEM59L, NMUR2, SIGLEC1, CD180, IFNG, MEN1, FBXW2, CD44, H3C7, ALDH1L2, C11orf65, INPP5D, HSPD1, PGM5, METTL21C, MED27, NECTIN2, ATP6V1C2, FMN2, NCEH1, CCND3, NR1D1, FANCA, AVPR1A, CDKN2C, HAVCR2, SYT5, SLF2, GTF2B, CAPRIN2, HAPSTR2, TM2D1, ITGB1BP2, SHROOM2, TRIB3, EHMT2, FADS3, FLOT1, SIT1, BCAP31, CEACAM20, TIMM9, ATP5PD, HDGF, ENPP1, APC, WASHC2C, POU4F2, TRPV4, NUP210, PIK3C2G, GPRASP3, NDUFB10, SFRP2, CHL1, ROBO1, DDX39A, H3-3B, TGFB2, ARHGAP44, NME2, SLC28A2, KCNE1, ITCH, GNB1, CNOT6, CLEC7A, ZDHHC21, CHST2, SNU13, CAMK2B, IGF1, NOM1, MAD2L2, KCNK17, NPY, BRD9, POPDC1, SPNS1, GJC1, WNT3A, BCL2L11, HDAC6, FANCL, SYBU, EXOC6, VDAC1, CALCA, TNFRSF14, APLNR, CHRNA7, GDNF, ATP6AP1, PIK3CA, NHS, IMP3, SIRT6, EGR1, MCCC1, ARRB1, MAN2B2, FECH, CYFIP1, RBCK1, COL5A2, PADI2, RAG1, ANO6, ITGB1BP1, C5AR2, TNFRSF18, INIP, IGFBP5, TXNRD3, KLHL13, FN1, SPTLC1, PYCARD, NUDCD2, CRLF3, RIPK2, DEFA1B, LRIG2, HOXA6, IL33, CXCR6, CCNY, CAMTA1, EIF5A, TNFAIP3, MAP1B, KIF14, KRT84, GRIN2C, GPER1, HSPB6, DLG1, CAMSAP3, PTPN23, PPP3CA, SNAI2, BPTF, SCN1A, YWHAE, ATP2A1, TENT2, CAMK2N2, RPAP2, SNCA, TNF, BRPF3, GALR1, PML, SERPINA4, ITGA7, NCKAP1L, TOB1, CREG1, SETMAR, GATA1, IL12A, MMP21, CBX5, SOX11, PDIA3, CSTA, PTEN, SMYD2, SLC18A3, DBN1, ARHGAP11B, AZGP1, MNAT1, BCL3, ALAS1, CUL5, STIL, GATA3, PCCA, C9orf72, CPT1A, PIGN, BST1, PDE6B, CACTIN, CRIP1, EFEMP2, PRR7, NR3C1, PPP1R9B, ARHGEF33, SLC9A9, CEP89, DLX4, CRAMP1, CAPN2, ZFP36L2, RAF1, ATP6V0A4, SRSF9, RETSAT, SENP2, PRKAG2, VEGFC, DLX5, P4HB, SEMA4D, COL6A1, LYN, DAZ2, TFAP2B, KDM4C, FAM220A, NUP98, KCNS2, ERC1, SIRT7, GID8, PLK3, TNFSF4, SDHAF3, PLCL2, CALR, ATRX, LRRC15, CBLL1, TREM2, CD244, PAX5, SLC30A5, HOMER3, GJB2, HBEGF, PDE4A, RPS19, FOXN1, GABARAPL2, FEN1, DNAH11, MYLK2, OXTR, SPTBN2, ERLEC1, LIPC, MCC, CLN3, CDK10, IRAK4, VAMP2, GBP5, TACSTD2, TH, DOCK6, NPR2, TBX2, WNT2B, NF1, ERCC4, FBXW8, ATP5MF, TBC1D9B, EIF4G2, CAMK1, FARP1, RC3H1, NEURL1, SETD5, LCK, CYP51A1, PLXNB3, HTT, CMA1, IL12B, PPP3CB, SLC25A29, CRB1, SUV39H1, MYO1H, GSTM2, KCNJ2, TYW1, USP31, RUVBL2, FH, NRL, TNFRSF19, CYP1B1, LYZL6, COX5B, MAGEA1, COA6, TTK, PROP1, CAST, HSD11B2, PSENEN, ERCC6L2, KLK9, CXXC4, CTTN, CDKL5, CRY1, IL13RA1, NETO2, AP4S1, KLF9, EGLN3, WNK1, SORCS1, GDF9, NUP155, GRIN1, RAB11B, HDAC5, USP36, LOXL1, ST6GAL2, SLC4A1, HOXA5, LEP, IFT57, KREMEN1, BIRC7, MTOR, CDC42, CCL7, FGG, FCGR1A, TFPI, RUNX2, LARS2, TOB2, NDUFA2, MRPS15, OR13J1, MPC2, CERS2, CNOT1, GPR31, DHX8, ASIC1, FAN1, LPAR1, ORMDL3, CRTC1, SHTN1, RC3H2, DUSP12, MAPK14, HINT1, ARFGEF3, PCDH12, VSIG4, SORL1, EXT1, HOXA11, VPS37B, STXBP2, CCL21, OR10Q1, RAP2A, AQP7, FXYD2, ST3GAL1, LIMK1, PLTP, PLPP1, DAPK2, CDKN1B, CSN3, EPHA2, PIK3C3, LILRB1, CHMP3, SLF1, FZD2, HOOK1, NME6, ITGA3, TGFBR3, NUF2, ZMPSTE24, PCNA, PNPLA1, STBD1, MVK, DYNAP, CNNM2, PLEKHF1, ATP11A, NTN1, SLC34A2, CFAP53, ATP5F1A, TBC1D21, IL4, GUSB, GRIP2, SHANK2, ELAPOR2, SOAT2, FXYD1, CDC42BPG, CATSPER2, DMBT1, CACNA1G, BHLHA9, ATP12A, ARHGAP23, HS3ST3A1, PEX14, CTSH, ANAPC4, SLC13A1, NDUFS7, FKBP5, TMED3, AVPR1B, CHGA, ITGA4, MRPS22, CAPN1, TAF11L14, IDH1, CXCL2, HSF1, CACNG4, BAZ2A, MRM2, FGF20, ATP5F1C, HIF1A, PLXNA1, NEU1, MYO1E, FSCB, CASP8, GDF10, ATXN2, SUZ12, SLC48A1, SORBS3, EPHA4, CD3G, SLC37A3, BAG4, EDA, NHERF1, MED9, ULK1, HCLS1, MAZ, GFER, WASF1, LAMP3, B2M, ATXN3, SCNN1B, SMAD4, CHMP1B, SHOX2, LYPLA2, PICK1, MTMR3, NFATC1, KAT5, SULT1A3, KIF26B, CRHBP, SOX13, GLE1, NKX6-1, XIAP, GNAQ, BLOC1S2, SMN2, ARPC4, DYNLT1, PRMT3, PRICKLE1, DEFB4A, ARF6, CD300LF, STAT5B, KL, CDK2AP2, MALT1, TBL1XR1, TRPV5, NSD2, CDC34, SEC31B, RHO, CENATAC, POLR1F, VNN1, HSPA1A, GHRHR, NKD2, DBH, KAT2B, UCP2, CASR, CD40, EIF5B, EEPD1, DNAAF6, PRAME, KCNT2, ZNF639, IL20RB, WFS1, CR2, CDH5, GSTM3, SMARCA5, ARL4A, ACSM5, GJA1, NAGLU, GPR183, HSPB1, GCKR, PNKP, CCT8, CHD4, CMKLR2, PSMD10, GTF2A1L, U2AF2, PTPN22, HYAL4, CAMK2N1, COL7A1, SLC23A1, NEDD1, UPF1, IL10, FOXP1, MAN2B1, TFPI2, DHRS4, SERPINE1, GNA13, CXADR, DTWD2, MTERF4, ACTA1, ENDOU, RNF19B, SLC26A7, TANK, HLA-DRB3, HOXD3, FCGR2B, CREB1, BCL10, USP47, KCNJ3, NEDD4, DONSON, RPS6KB1, METTL27, PODXL, EIF2B2, KMT5A, CNN3, RHBDD3, CACNG5, PDIA2, CENPC, GPSM1, ELSPBP1, NUP35, SPHK1, DHPS, IGSF8, BPI, MMP2, CDK5R1, BAX, PTTG2, DDRGK1, NBL1, L1CAM, CAPN12, FABP2, PRKAA1, STX4, CXCR4, H2AX, CCN1, FZD10, RIPK3, SLC24A5, MACROH2A2, CTNNB1, IL17A, SEMA4F, QRFP, ZNF675, GZMB, CDK20, SLC7A10, HAPLN1, LOC102723407, B4GALNT2, GABRB1, RRM2B, IRAK2, AP4E1, WNT5A, CCN3, CCL2, BCLAF1, CDC20, SYT11, MITD1, GRB7, NSUN3, RECQL4, NMI, KLHL2, CYP2C8, SOX6, CTSC, JAK1, GINS2, GAS6, BEX4, OSBP, ARHGAP22, C1QTNF3, TCOF1, CLCN1, POLR2A, ARHGAP35, CMKLR1, TPPP2, RORA, EEF2K, EGFR, PIGO, BAG3, PCIF1, THBS4, ARHGAP12, BNC1, TADA3, FIRRM, PPT2, EXOC4, CCNDBP1, CALM1, ELANE, CLCN2, HFE, WNT5B, HSPA8, SOX9, NTF3, TRIM6, H2AB1, USO1, CPNE6, DHX58, DCTN1, MGLL, CLEC12B, SLC25A5, EXOSC2, CTSS, CD79A, UGDH, DMTN, ATP8A1, ATP7A, LIPI, BCAS2, GNA11, IFT46, ATF3, CERS5, CHST7, GPX7, MPIG6B, C1S, TBC1D5, CABP2, FAM53B, SSH1, TWF1, DDOST, CFAP144, IGFBP7, GRIN2D, IRS1, ATP2A3, RAD21, MAGI3, IL18RAP, IFI27, PIH1D1, ITGB1, VCAM1, ATF2, EPCAM, GBP1, ST6GAL1, NR1I2, H4C3, ATP5PF, KCNK7, KRT19, LRCH1, PLEKHA2, CHMP2B, BASP1, AKR1C4, ATRIP, CXCL8, DGKQ, CRY2, NKAIN4, PPEF2, NPM1, GLS2, PRKCZ, PIM1, CD86, CYP3A4, BGLAP, FADS1, SGSM2, SLC4A7, LYG1, MBP, NUMA1, HHEX, DLD, ITFG2, MIA3, BMPR2, SMC5, FOXO3, DUSP16, ATM, PRKAA2, MEI1, GIT1, OSBP2, FOXO4, REG3A, PLA2G12B, CCNH, GOSR1, CEP295, RAB3A, CD6, C15orf62, PIGU, CDC42BPB, CSNK1A1, ATG5, FUZ, HINT2, NEDD4L, GPX1, CATSPERE, ADH6, SRC, STARD4, CHCHD3, EI24, PTHLH, ORC2, DLGAP3, FGFR3, PAFAH1B2, RNF169, SIRT2, S100A10, OTOGL, GBX2, TCIRG1, MT-ND4, PANK2, ARMCX5-GPRASP2, WDR1, EPPIN, DEFA1, RPL34, ZFR, KANK1, ASB4, CENPS, DUSP22, CLDN18, IKBKG, EDA2R, PTPRS, UBB, EIF4E, FKBP1A, TGM2, CABYR, TUBB4A, RGS4, MMP9, TBX3, DUSP3, LTK, GDF6, RFPL4A, NEB, ADH7, FKBP6, IFI16, GYG1, SNCB, GYS1, ASMTL, SMAD7, NOX4, CGAS, CNTNAP1, KGD4, APOC3, PTPN2, IL1RAPL1, METTL1, SOD1, RPS18, NRP1, HLA-C, INTS13, OGFOD2, EIF3G, VTN, MECP2, MDK, NFE2L2, C12orf57, CARD16, IGSF11, EPB42, SMAD3, MDFIC, RAB20, GTPBP2, ITGA1, GCGR, SIRT1, LMO3, UBASH3B, SELENOS, EVL, DYNLL1, SLIT2, PDGFRA, UBXN2A, BRS3, SLC24A4, B9D1, PRCP, GPRC5B, GATAD2A, KIF3B, KYNU, SPN, HLA-DRB1, NXF2B, NOP53, DIP2B, FGF19, BDKRB2, ASAP1, STC1, TMEM98, BMAL1, OTC, OASL, EBAG9, LRP8, SDSL, SLC23A2, FBXO22, CCDC42, ASAH1, ZMYND8, ANPEP, MYO5A, MAP10, KRTAP5-2, ASPHD1, DRD2, ELOVL4, CXCL12, JMJD6, IL6, CBLN1, SPC24, LCN2, BBS5, AKAP1, JAK3, IFT172, PMF1, USP9X, BICD1, C1QTNF12, NAIP, HYCC2, CHFR, POU3F2, ENO1, KITLG, FXR1, CDH10, EEIG1, UBQLN1, SF3B3, CRX, SPRED1, KCNG4, EMILIN1, DDX20, KANSL1, BNIPL, MAP2K6, GLP1R, PGK1, PHPT1, COL2A1, CARMIL1, TESC, PIP4K2A, SOX2, BAG2, KRT1, MAGT1, APOBEC2, MT-ND4L, CYRIB, CCL19, POFUT3, PDX1, DCLK1, GDF5, OSR2, RPL19, NPHP3, MMP8, APLP1, ATP1B1, INTS11, SLC25A20, TICAM2, KIF2A, GSK3B, GUCY2D, TGFB3, BOLA2, COLEC11, MPC1, SHISA7, SFRP1, CDK5, ECEL1, APLP2, ATOH7, MYD88, CAV2, RPL29, TDO2, GAS2, GNL3, DDX1, FASLG, VIP, FGF2, GP1BB, GNG8, ARHGEF5, C3, BCAR3, CNN2, GBA2, FFAR1, RBMY1E, CENPE, APP, SMYD1, CARD8, CLEC4G, OAZ3, PUS7, EGR3, NPR3, CEACAM7, DBF4, PRKN, HSPB2, GPLD1, MSTN, SV2A, BCOR, PTK7, PNLIP, BIN1, SLC5A5, HACD2, RFT1, PRKG1, RBPJ, BCL11A, PPM1L, NPPA, CYB5R4, IST1, NUS1, SLC12A4, TWIST1, RAPSN, PTH, NDP, TAF11L3, ATP5MGL, IL12RB1, PTK2B, CTNS, TUBB4B, FASTK, TNNI1, AMACR, C1QL1, PGLYRP1, DPP4, ZEB2, SZT2, HDAC9, NAGPA, BAD, APOBEC3C, POLH, ATG12, DCANP1, PDZD11, AURKA, KAT7, MOAP1, PDCD6IP, ERP27, CORO1A, PRKACA, MCOLN2, RPP40, BMP10, EMC10, EMD, NODAL, LRRC38, MIER1, ROBO2, NLRP1, FEZ2, INSIG1, APOA5, RBBP4, DHX30, CCNJ, DAPK1, IL36B, CD74, EPB41, FRMD5, CD63, MARK2, IL18, MLC1, ERMN, S100A8, CHRNB4, PTBP2, RHOA, LLGL1, COMMD1, ATP1A1, PHIP, METTL2A, PCK2, EPS8L1, MEGF8, KMT5B, LRP1, TYW3, NLRP12, MAPK3, FGFR2, RDH5, KRAS, DHRS7B, ANP32B, HAP1, NLGN1, CCL22, YTHDF2, HLA-B, MYL6B, TWF2, SF3B6, UBA6, NSMCE3, GSK3A, MKKS, PIAS4, MUL1, NIPBL, PCNT, BPIFB3, INPP1, AMELX, INHBB, AP5B1, MAP2K7, CSF3R, PTPRC, RPS3, POLR3D, CNN1, NES, COL14A1, DEFB1, SLC25A10, STON1, SEC11C, CRK, DACH2, CDH2, GIP, SYK, LAMTOR1, SDR16C5, VAV2, SDHB, GTSE1, CALM2, FBXL7, CLIC1, HEG1, TGFB1, DNHD1, OGG1, TMPRSS2, SDC2, JAK2, JMJD7, ARL6IP5, NFATC2, PTGS2, RASGRP1, DAB2, DLG4, CASK, STXBP5, OR6K2, GALNT1, CLIP3, COL4A5, PUM2, EPM2AIP1, PBX1, PPT1, CCL5, WAPL, TBXT, GBP3, MMP14, BARD1, TP53I3, CNST, RPH3AL, WNT7B, EDN1, CD80, AVP, PIK3R2, FAM209A, GAL, BMPER, KIF2B, HLF, AXL, PRKD1, ARL5B, MAP6, NR2C1, ORC1, MGARP, ARHGAP6, MARS1, SMARCD2, UCN, PGLYRP3, SEC61G, ENKUR, SDC1, MFSD2A, GATA2, KIT, CTC1, SYP, PARP3, ATP7B, VPS29, SLC12A1, DROSHA, USP20, UBE2G2, HAS1, CCN2, DEDD2, KANK2, CLN6, ARFGEF2, TRIM44, LARP1B, RGMB, CLU, CNGA4, AP2M1, FOXD1, PDE6H, OSTF1, GHRL, INCENP, SLC12A6, PKD2, INAVA, NOS3, KCNMB1, BRIP1, SEC22B, UQCRQ, DNPEP, DNAJA3, SEMA6C, CD3E, EYA1, KCNA5, SLC9A7, FEZF2, AQP1, CDSN, BCL6, CST7, CHRNE, HDAC2, MAML1, EPHB1, CYP4F12, SYT1, EML4, CIAO2A, CFC1, SDHD, EREG, TSR1, PARL, CUL3, PITPNM1, TTC8, PLA2G2C, MED1, TRMT61B, KCNC4, RAB33A, IRF3, MFSD2B, ATP2B2, NFKBID, DTNBP1, WDFY4, CLDN19, ESS2, GSN, ATP6V1G2, NCSTN, FIBP, APOL1, ITGA2, NDUFS6, PDE4B, HACL2, SRPK2, ECI2, HTR2A, CATSPER1, PTPRQ, PPP1R35, KIF20B, MYO10, USP22, KDM6B, ARHGEF25, TRIAP1, TCAP, UBE2N, CHMP5, TUBB8, EIF2B3, POU4F1, TUBA3C, SHMT2, CLIC2, CDKN1C, SPINT2, PREX1, TOR1AIP2, VAMP8, SAT2, PPP6R1, OPA1, TENT4A, SCN11A, SMPDL3B, TCF3, SLITRK2, PLA2G10, MAP3K4, ITGA8, CAPN11, CASP3, PRDM14, HSPA9, DYRK3, CLIC5, ITGB5, CAB39, SOCS3, CD14, KIF13A, PAXIP1, RELB, NMUR1, ATP6V0C, DNMT3L, NF2, CLTRN, PDGFB, DLC1, KDF1, PKD2L2, GOLGA8R, LRRTM1, SNW1, RBX1, CCDC88B, ATF4, FOXN4, IFT88, RARG, CDC14A, CER1, TLN1, DAW1, HLA-G, DHX15, AUNIP, GRID1, DMRT1, CCNB1, DCUN1D4, BIRC2, SLC30A1, HMBOX1, ARHGAP10, MT3, PAPSS1, SLC52A3, CDH15, KIF4B, DDR1, ATP2B1, APEX1, CATSPERT, HYAL2, LRRK2, PGLYRP2, CCNA2, MPL, ROCK2, ETNPPL, SEMA6B, ARAP1, MAGEA3, THBS1, PRKCE, SLC25A44, SLC38A6, LATS1, CAPZA1, H3Y1, ATP6V1A, NAT8, SNX3, SOD2, ERAP1, TFIP11, MCF2L, BCL2L13, SRFBP1, MORC3, NDUFC2, ASPM, TLR9, NDUFA9, TBC1D3C, ITPR1, ATAT1, CPS1, STAU2

Column: peerj-13-20467-s006.xlsx-c5_go_v2023_2_Hs_symbols-Unnamed_89
Genes (1618): SLC4A8, FIGLA, TYW1B, NR0B1, RNF31, DAND5, EDN3, AKAP10, RORC, CAPN14, BCL11B, OLFM1, GSN, BRINP1, JMY, CIMIP2B, CREB1, MET, ITGB6, CARD18, GCLC, DSG2, EREG, SLC18A3, MRPS15, MCM10, UFD1, RPA2, FGFR4, PTPRR, ITGA9, UCHL1, CD7, FASTKD1, GHSR, ATP2A2, TDP1, RNF180, GJB6, KLF4, FAP, STK40, THBD, PCCB, CGA, SP1, PLEKHA3, ORC3, COMP, EDNRA, TMSB4X, ATP6V0D1, EIF6, DYNLT3, PLA2G2D, BMP6, CSRNP1, CRY2, CLNK, AVIL, BRSK1, TAF11L4, NR1H2, H3C8, CDH20, STRAP, EEF1AKMT4-ECE2, SRC, KLKB1, CYRIB, HEBP2, IHH, ODAD2, CALM3, HEY2, CRYZL2P-SEC16B, DLD, PDS5A, SHROOM3, GNB2, SPTBN4, CRB2, PDE8B, ARL4C, MAML1, NOMO2, DPCD, CACYBP, PGLYRP4, ARHGEF15, CDHR2, TAF11L2, RBM10, NBL1, DPEP1, DUSP6, RXRA, CLN3, PLCZ1, CYLD, WNT3A, ATOH1, C2CD5, KRTAP5-4, PPP3CB, PSRC1, FBP1, LGALS9, TRAF2, NUP62, EHHADH, APOE, MGST2, CHMP4B, TWF2, PAK1, FGF4, NLGN1, GSK3A, BFAR, DRC1, HMGA1, MEFV, SLC23A2, GP5, TUBG1, INTS13, RUNX1, ENPP1, EDN1, WFDC1, CCNL1, FZD3, PLA2G10, MCCC2, NNT, METTL13, SOD2, CCN4, PIK3C3, HSP90AA1, ASCL1, PTPN18, CHMP2A, PARK7, BLM, HIF1A, BNIP3, EPB41L4B, DGCR8, IGF2, RAB31, KCNJ8, SMYD2, MCU, FXYD2, MR1, EGR1, LMOD1, TFPT, CX3CL1, CATSPER3, NPM2, TEK, TNFRSF11B, IFT74, NLRP12, BTK, KCND1, ATP5F1D, HMX3, STON2, MED11, REN, ARRB1, MORC4, NDUFS8, NSMF, SSC5D, COL19A1, APOBEC3A, NDUFS7, SCAPER, SLC7A11, COL8A2, ARHGEF26, HEPACAM2, PAXIP1, METTL2A, GBA1, CIB2, SPATA7, METTL15, NCOA4, CAPNS1, ZBTB20, IMP4, DRD1, HTR2B, PIGP, RPL38, ICAM1, OR6K3, EP300, POT1, H2AB2, JTB, TAL2, BCAR3, COX6A1, RING1, IL2, APOL2, FLCN, EPS8L2, PRSS16, BICD2, MID1IP1, ERP29, SLC1A4, TREX1, DIS3L2, TECPR1, BMI1, PPARD, RSAD2, ETFA, ANTKMT, LYN, GPHA2, ORC1, PRMT1, MCPH1, CALM2, TSPO, NKX2-5, CAMK2B, PYM1, ZMIZ1, MMD, SLC8A1, NDST1, SRGN, MYO19, HYPK, VLDLR, RAMP3, CGAS, SPRY2, SOX10, C11orf65, MAP6D1, RAB6A, RECQL5, PKLR, DIXDC1, COTL1, CIITA, RPL3, GLUD1, NUP214, PGLYRP3, PKDCC, SLC26A8, RPL35, SKI, PIGV, SLC25A21, SELENOS, CLDN18, BPIFC, DAAM2, TCTA, TUBB, SOX11, FOXP3, ATP6V0E1, SYT1, CAMTA2, LILRA3, SRRM1, ASPHD2, DDX39B, LPCAT2, NUP160, KLHL21, CNR1, KAT2B, TSPAN14, MAN2B1, ESPL1, SOX1, SPHK1, PDE6C, PRKD2, CIAO2B, EXOC5, SET, LRRK2, ACSM6, BRD7, FXR2, DGKA, LRP12, CD40, NPTN, GSC, MINAR1, PSMD14, ALDOC, MSH2, FRS2, PKDREJ, CSTB, IL2RG, CFC1B, SH3GLB1, PRDX1, GJD2, DDT, SKIL, DKK1, CEBPB, ERBIN, POLG2, F11R, CADM4, FBXL8, DBX1, OPRK1, XRCC1, PRKACA, FOSL2, MAP3K7, CAV1, RAB17, CCBE1, PSENEN, DHX9, LGR4, FMR1, VEGFA, ITPKA, PROX1, PDIA2, DLG4, DAPK3, SRCAP, HGS, SHMT1, PDX1, SPN, P2RX7, API5, CSTA, SPC25, ATP6V0E2, FKBP8, ELL3, UTY, ST6GALNAC2, WNT11, GRIPAP1, GYS2, SF1, TUBB8B, BIRC2, FHL1, EML2, CFTR, SASH3, STXBP3, HSPB3, HTATSF1, KCNJ12, PPM1M, GCN1, SORL1, TET1, PDPK1, MICOS10-NBL1, STON1, EMILIN1, DAXX, SEPTIN14, GDF7, KCNB1, MMP9, ITGA3, INPP4A, CREB3L1, GFRAL, ZFP36L1, IL18R1, VHL, GAS2, HNRNPA1, PMEPA1, AZU1, PPP1R9B, OGFOD3, LRRTM2, MAP1S, NPHP4, HAS2, MEF2C, STMN1, MDK, MT-ND5, GTF3C4, EIF2B4, EMP2, INPP5E, GNAT2, ATG16L1, GPSM2, TNNT1, CASP1, BAX, RNASE1, NIBAN2, SPX, CLMN, TAMALIN, LYPD1, EXOSC3, KCNN4, DDX25, FBXW8, RAB9A, RAE1, GRIN2D, KIT, EEF1A1, ZFR2, LRRC52, CD320, UQCRQ, HMGB2, DHX32, PTK2B, SERPINE1, SSH1, CRPPA, SLU7, MKKS, TCF4, HCK, SLC66A2, IAPP, GZMB, PIN1, POLK, KIRREL3, ELANE, RARA, KIF13B, GABBR1, CD36, MUSK, USP32, FHIT, C3, PRKAG3, PGLYRP1, TSC22D1, CTNNB1, ATP6V0A2, MYO10, FLNA, PROM2, KCNK9, MRPS7, ARC, PLA2G4A, RBMY1F, EFNA5, TLL2, MSGN1, NAGLU, JPH1, CLASP2, PRDM9, ATP5MG, TEN1, CTSV, RHOA, CHRM3, MAP1LC3A, PTTG1IP, TUBB8, WNT7A, CYP7B1, AURKA, CXCL3, FOXO1, HDGF, GBP7, ORC2, BOD1L1, MAD2L2, DHFR2, UBE2W, CYP46A1, IL6ST, NCBP1, CNMD, F2, ETHE1, C3orf62, L1CAM, LSS, YWHAH, BST2, CRTC2, METTL22, FYCO1, KAT6A, RBMX, VWA1, GFI1, FOXQ1, DLX5, IL4, DHX36, GRIP1, ACTA2, ANGPTL3, ETFB, VPS35, CYP2C9, ISG20, FABP3, GAA, SLC25A1, FAM209B, CDH2, PAPSS2, GAPDH, ATP8A1, MPV17L, BDNF, SPTAN1, RYK, CD81, UPP1, DMBT1, CD4, ATP6V1B1, EIF4G3, NEDD4L, WBP4, CASP4, NTSR1, NLRP5, SNRNP70, ASIC2, FFAR4, NDRG1, MICAL1, MIDN, ARHGDIA, COCH, SMYD3, TEKT1, KCNE2, CAPZB, HSPD1, SLC25A19, PPME1, BLK, IRAK4, RDH8, DUOXA1, KLHDC10, SLC28A3, CLEC4G, HACL2, NODAL, SEMA6D, RELN, OR11H12, IDH2, CLN8, RARB, CSNK2A2, FGG, HSF1, PDCD6IP, TNFRSF21, MAOB, OTUD7B, C4A, CSF1, CBLN2, MAN2B2, LPCAT1, MED20, LDLRAP1, ZFYVE26, CD160, CDK19, SOAT1, IRAK1, NDUFA3, SCT, EPHA4, SLN, U2AF1, CDK2, ZNF622, RIPK1, KCNA2, PEX6, SAA1, TMEM109, STMP1, LAMB2, HSPA2, PAX9, MALT1, APEH, PFN1, TIAM1, CAMK2D, MUL1, JAG1, PIK3CA, EPHB2, MTOR, NSMCE4A, GINS3, C2, PGK2, NHP2, SATL1, MAPK15, ULK2, CNGB1, CEP97, PDGFB, CHRNG, LOC102724560, LOXL2, HSPA1B, MYOD1, NTRK3, GATA6, GIPR, ROBO2, PNLIPRP2, PPP2R5A, NAPEPLD, MCOLN3, METTL2B, LDLR, HLA-DMB, ITGB3, EVI5, PAX6, TRIM6, TRIM62, CASS4, CNOT6L, LARGE1, CTNND1, CETN2, RUVBL1, AQP1, PRKAG2, INPP5F, MYO1C, TBC1D3D, NUP50, ARNT, CBX6, FATE1, TUBA3D, INTS3, PCM1, CYFIP1, SYT11, GCNT1, CSNK1E, GBX1, MSMO1, CD3G, SEC61A1, IRF8, MAGEA2, ATOH8, NR2E1, PYGO1, EMILIN2, INSIG1, SLF2, VPS33A, EPCAM, AWAT2, NOC2L, CBLL2, NLRP2, P2RX4, TBK1, AP5M1, BCLAF3, ATP2B4, NCSTN, BAIAP2L1, BCL2L2, HMGCS2, ATP5F1A, CENPE, CLEC2A, CALY, NUB1, BMPR1A, CSPG5, FSHB, DAZ3, CUBN, CDK3, NPLOC4, HDGFL3, FLVCR1, ATM, ADH7, MME, TWIST1, CAPN12, INSYN1, NPS, FLT3, NSUN4, CRYAB, ATL3, CUL2, COL15A1, NTF4, TP63, SLC30A6, BMPR1B, H1-7, BOC, ID2, NOG, CCNJL, TSR2, RPS19, UPB1, ERCC2, PBRM1, BRAF, DAB2, MECOM, CPS1, SRP14, FBXO2, KIF5A, BRCA1, POLR3E, SPRED2, SOX9, TLR9, IRS1, COA8, NTSR2, HDAC2, BRME1, PRKAA2, CXADR, EIF2B3, GBP5, BHLHE22, NFKBID, MYB, CDC7, TNFRSF1B, SPRY4, RUBCNL, APOBEC3D, CHSY3, SLX1A, KDM4D, SLC19A1, GLRX3, ECE1, ASPDH, UBQLN1, JSRP1, FER, PPP3CA, PPP1CA, DUSP19, ATP13A1, CDK5, TGFBR1, SCNN1D, CAMSAP2, RC3H2, SOD1, BIK, FOXC1, GSTP1, APOL1, DMAC2L, GSK3B, WDR82, RC3H1, SIRPA, IL1A, ANAPC5, SMYD1, ITGB3BP, PTBP3, FXYD1, PRKCQ, BCL6, SLC6A9, ATP5PO, CD38, PABIR1, REG3G, OR14A16, EID2, MT-ND4L, CUTA, IFNG, CMKLR1, TOLLIP, BEST1, PRMT3, MCM2, TAF10, GPX1, JUP, POLR2B, CDCA5, NEBL, CCL23, HOXB1, TAFA1, SEMA3A, PRKCA, C2CD4A, UMOD, ELAPOR1, MED28, CENPT, GPR183, MYO1G, EXT1, IL13RA2, STAT5B, CHD7, DOT1L, NRP1, CASP9, TNFSF18, HAPLN4, SPTA1, S1PR2, CD84, C6, FEZF2, TXNDC5, PLET1, SRD5A1, TOR1B, CACNA1H, KCNK18, BRAT1, NTF3, ROBO1, SYT7, COPS8, ARHGEF28, CDK5R1, BCR, DAGLA, DNASE2, KITLG, BAG5, HYAL1, TRIM16, FYN, TCHP, CFL1, ATP11B, PLEKHF2, DRD3, CNKSR3, EYA1, RAD50, RAB20, ST6GAL1, GRK2, SNAP25, PLAGL2, DMRTA2, JCAD, PTPN1, QRFP, CAPZA2, CKLF, NMUR2, GCC2, RNF217, AXIN2, RIMS1, PRF1, GRIN2C, DROSHA, SLC22A1, XPA, SNUPN, POU3F3, SIRT6, ALDH1L2, NTS, CXCL9, BST1, PLSCR3, LATS2, SCN1B, GALNT10, NDUFAB1, IL33, APOB, NPSR1, CD5, CCR7, RCHY1, POFUT4, DLG1, FLOT2, HLA-C, SLC25A38, MAPK8, SIRT4, DIAPH1, CLIC4, SRPX, TENT4B, SLC34A3, CLIC5, ASAH2, CD27, AMIGO1, ARPC5, DEFA1B, CACUL1, HACD3, SMAP1, RLBP1, KRT1, ROCK1, PPIE, PINK1, SIN3A, INTU, KIFC1, E2F7, PLEC, HMGCR, ASPA, COMMD1, KIF22, IL21, VMP1, CHD5, DCST1, NMD3, GDF11, RAB34, MC1R, USP17L5, CEBPA, AKR1D1, ARHGEF7, CORO1A, URM1, MPO, LYG2, TBL3, B4GALT1, DOCK5, TOMM70, FHL2, IRAK3, APCS, SPAG9, GCG, MIER2, NCKAP1L, DHCR7, SERBP1, DDX20, SLC12A2, GATA2, CATSPERG, CALCOCO2, LCN1, CARD16, TFAM, RAB5A, APLF, CAPN2, MCAT, RBPJ, DAB1, SLC37A4, FAHD1, IL12B, PDIA3, TGFBR3, MAPK8IP1, CCNB3, ARHGAP1, EZR, SLIT3, DNAJC19, CFLAR, ING1, FCGR3A, TANC2, STAMBPL1, GJD3, DOCK8, TDRD6, CDC42EP1, POSTN, SEMA6C, STAR, GLI3, CLIC6, HBS1L, TRIB1, STK3, EYA2, CNOT10, FOXP1, EPS8, CDC20B, KRT10, POLR2D, CHMP4A, SART3, GDF9, CTSG, CUL4A, DSN1, VAX2, EFHD2, SHOC1, CRHR1, MEI4, CCNE1, BTG1, NHERF1, BCAT2, PIRT, HMGB1, CLDN19, SMAD4, PDGFRA, FKBP6, FUS, SMUG1, OR1G1, SF3B5, WRN, SLC17A7, POU4F2, STX7, FGF2, TCF21, TBCD, ITGA8, IMPA1, TOMM20, PYCARD, SMAD3, SPTLC2, ARL5C, CDYL, DYRK2, GNLY, CATSPER2, BCCIP, GNB3, SLC1A1, C1QL3, DACH1, CCL19, LZTS1, FGF7, COL6A1, CALR, RPGRIP1L, SLIT2, NUDCD3, BMP2, ERCC3, YTHDF2, PLAAT3, CDKN1A, DEPDC1B, RTN4, FXR1, H4C4, SLC6A3, CBY1, PGR, MTTP, NIN, FMN2, CD28, LAS1L, HEATR3, TRAF6, SDC2, ZFP36, KCNS3, IL12A, ATP5PF, UST, PHOX2B, MTPN, KCNQ1, GATAD2B, VPS37C, PTCHD1, PELO, VIRMA, NDUFS1, PHF23, DDX1, GNGT1, EFNB2, WNT16, NDUFB11, DDAH1, PER2, MAN2C1, PIGO, CCNB2, CCN1, CDC42BPG, CCL24, APLP1, CLPX, XPO5, SNIP1, IDS, GPX8, GOLGA8S, SLC3A1, GYG1, PCGF2, SERP1, NR5A1, WIPF3, MRM3, ATG14, MPC2, PNPLA2, MPV17, ATXN2L, FAM107A, TRIM11, STRIT1, QRICH2, EGLN2, PDE4B, DCSTAMP, AP5B1, AUTS2, LARP4B, TXLNA, FANCG, BAG4, TCAP, CANT1, BMAL1, DERL3, LBP, SHOX2, RCC1, BAAT, CDK20, NUDT15, SCAMP5, BBS7, YES1, ZDHHC22, CDC14B, AP2S1, KANSL2, SDC3, FAM53C, PPARGC1B, UBXN2B, HPCA, DUS1L, PGPEP1, MAFB, HOXA3, ATF6, DCLK2, PTH1R, TREM2, KLF1, COPA, NEUROG1, RDH10, NF2, PML, SV2B, YTHDF3, PLA2G2F, FOLR1, SLC26A1, LOC102724971, FADS6, CNNM4, TNFRSF14, IDE, ATP1A2, ARHGAP44, GRID2, ZC3H12A, MECP2, PGF, PIM1, ELOVL5, CYP1A1, SLC22A7, CRHBP, IL5, SCNN1B, NEU2, ATP7B, NFKBIZ, SYT10, CA14, PLXNC1, CHMP6, ARHGEF10, METTL21C, CDH13, RNASE4, FBXO7, ARRB2, BBLN, AXIN1, IL1B, ANXA1, H3Y2, MTHFR, GRIN3A, WNK1, PSTPIP1, SLC17A3, DCUN1D3, STAC, ATP6V1H, CEACAM1, ENG, ARHGAP15, KRT8, TRIM71, DCPH1, STK11, GARNL3, CDC34, CACNG5, ARHGAP24, MAD1L1, WNT5A, PRRT2, CASP8AP2, DLG5, EPHA1, MAP3K14, OTC, MAP3K4, HDGFL2, CADM1, MAP2K7, KCNA1, CAV3, ATRX, STEAP1, C9orf72, ARHGAP22, KMT5C, TEKT2, TMF1, MYO5A, CHMP3, HM13, OVGP1, RAC1, GLI1, TPPP3, KLB, VMA21, ITK, MBOAT7, CERS6, KLHL41, RHOQ, JAK3, OSBPL10, DOCK2, SULT1A4, PHLDB1, ADHFE1, PUM1, XBP1, CFAP161, PTGS2, DCUN1D5, SUZ12, RPL21, SUSD2, CCDC57, CCDC88B, GNA12, TMED7, CD79B, CACNG7, CRYM, TNFSF11, GTPBP1, IL2RB, CFAP54, KCNJ16, FGF10, MDFI, CLASP1, SMURF1, DDX60, G6PD, ZDHHC5, NXF3, MTNR1B, PRKCI, DOP1A, KSR2, SLC25A46, MSX2, PSG1, ALDOA, DACT3, VDAC2, SOX6, GUCY2F, APOA1, TBX3, CDH5, HOXA7, ARFGAP1, WASF2, MOB1A, FGF8, MT3, CENPF, SNTG1, VAMP3, GRB2, UBR5, CYP4F2, SHISA6, SLITRK3, ATP2B3, CELA2A, GNAS, CD74, BLOC1S3, UBE2J1, PON1, RNFT1, USP21, ITGB1, CD274, PCK1, SLF1, RELA, CNOT2, ATP5MJ, EIF3H, KCNC1, GRN, HDAC6, SMARCD3, CDKN2D, FANCM, SETDB1, SNAPIN, KRT85, FEZ1, CHST8, BMP10, CLIP1, SLC12A5, TP53BP1, DERA, NIPBL, HLX, THBS4, PLRG1, TNF, LRP1, FREM1, SNAI1, SERPINA5, CYP1B1, CDC14A, OTUD4, IFT52, GAS2L1, EGF, TMED2, CTSZ, DDIT3, MRPS16, CES2, TCF7L2, LAMTOR2, PDE5A, SHH, MAPK1, STRADB, EBI3, BOLA2B, GBX2, NLRP10, DDX21, TNFRSF19, SSB, CMTM3, GPS2, PTEN, NEUROD1, MYO7A, PDE4C, SLC25A11, IFT20, SLC18B1, AREG, HACD1, DDR2, OTUB1, LRRC8A, CYBB, KMT2A, SOX4, GPR88, SHANK3, SLC12A7, RAB29, SEMA4F, CIDEA, CHST4, CXCL1, S1PR1, SPO11, FOXC2, IL18, KIF26A, AVPR1B, PLCG2, CEMIP, CDC42, RAB10, ATP6V1D, SLC9A9, ATF4, CABP7, KCNJ3, SDHC, B2M, CRTAM, RAD21, RFPL4AL1, EXOC7, ATG13, HLA-DRB4, GFRA1, AP4M1, BBS1, HTR3B, TBX1, SLC29A1, SYT4, ITPR2, ARB2A, ATOX1, LATS1, IL12RB1, COL17A1, ALAS2, MTMR2, SLC9B1, ATP6V0B, VEGFD, NPHP1, PRKN, HINT2, CACNG6, BMP15, CHSY1, PPIA, TNFAIP6, SMC6, ARHGEF37, MSMP, EDA2R, ERAL1, SLC25A6, LCMT1, CSNK2B, OR10R2, PPP6R2, ATP5F1B, DES, PAFAH1B2, CHUK, TGFB1, DOCK7, ITGA5, MRPS23, FLI1, COL4A6, NEDD9, BBS4, PRKAR1A, RRN3, HECTD4, LHX1, EIF2AK3, ZDHHC15, COXFA4, HLTF, CAT, SPRTN, ZFYVE16, MYH14, SMPD1, MAP2K4, PCDH15, DBP, OSR1, HLA-DRB3, SLC9A1, LGSN, HHEX, CSK, METTL3, ZC3H14, DEFB104A, GSTA1, KREMEN1, SERPINB9, DEFA3, SMO, CARMIL2, OSBP, BCAM, HIKESHI, BCL2, GTF2A2, HDAC7, SRM, ZFP91, NOTCH1, CDH17, CD19, NSMCE3, ATP5F1E, DLL1, CHCHD4, XDH, EPN1, HS6ST1, KLF10, TEX14, HES1, SESN2, ARHGAP8, GHRL, CHN1, KDM1B, TOX, NRAP, TOR1A, WDR47, GALR2, COL3A1, CCL3, FES, HELLS, ITGAV, NUTF2, CXCL10, LIPG, EBAG9, ERFE, HS3ST3B1, PKN2, ASTN1, NPTX1, GKAP1, C3AR1, IQCF1, KIAA0753
